Paper: PMC12302894
Gene lists read by software from the paper's tables and supplementary files (Rummagene). Names were converted to human gene symbols, whatever the organism studied; row order is not kept.

Column: 12935_2025_Article_3920.nxml-Table_2-Gene
Genes (8): CCL2 CCL5 CXCL10 CXCL11 CXCL9 GAPDH KAT2B TAF1L
